Gene lists read by software from the paper's tables and supplementary files (Rummagene). Names were converted to human gene symbols, whatever the organism studied; row order is not kept.

Genes (1756): AAK1 AAMP AAR2 AARS1 AASDHPPT ABCD3 ABCE1 ABCF1 ABHD2 ABI2 ABL2 ABLIM3 ABRAXAS2 ACADVL ACAP2 ACBD5 ACBD6 ACD ACLY ACO1 ACOT13 ACOT9 ACSL1 ACSL5 ACTB ACTG1 ACTG2 ACTN1 ACTR6 ADAM17 ADAM8 ADAR ADARB1 ADRM1 AFAP1 AGO2 AGPAT1 AGR2 AHDC1 AHSA1 AIFM2 AIG1 AIM2 AK2 AK3 AK6 AKAP12 AKAP8 AKIP1 AKIRIN2 AKR1A1 AKR7A2 AKT1S1 ALDH2 ALDH3B1 ALG3 ALYREF AMFR AMPD2 ANAPC13 ANAPC5 ANG ANGPTL4 ANKH ANKLE2 ANKRD1 ANKRD13D ANKRD17 ANKRD28 ANKRD36C ANKRD37 ANKRD54 ANTKMT ANXA2 ANXA7 AOPEP AP2A1 AP3B1 AP3M2 AP5Z1 APH1A APLP2 APOBEC3G APOC1 APOE AQP5 AREG ARF3 ARF4 ARHGDIB ARID4A ARID5A ARL1 ARL16 ARL2BP ARL4D ARL8A ARLN ARMC10 ARMCX3 ARMCX6 ARPC2 ASAP1 ASAP2 ASB6 ASCC2 ASH1L ASPH ATAD3A ATE1 ATF3 ATF6 ATF7 ATOX1 ATP13A2 ATP2B1 ATP2C1 ATP5F1B ATP5F1E ATP5MC1 ATP5PO ATP6AP1 ATP6AP2 ATP6V1D ATXN2L AVPI1 AZIN1 B2M B3GAT3 B4GALT2 B4GALT7 BABAM1 BAG4 BAG6 BAK1 BAMBI BAZ2A BAZ2B BBLN BBX BCAP31 BCAR1 BCKDK BCL2A1 BCL3 BCL7B BECN1 BEX3 BHLHE40 BICD2 BLCAP BLOC1S6 BLTP1 BLVRA BLVRB BMS1 BOP1 BRAP BRD2 BRD7 BRI3 BROX BTN3A2 BUD23 C12orf75 C15orf61 C19orf33 C1D C1R C1S C3 C5AR1 C5orf15 C9orf78 CALD1 CALM1 CALM2 CAMK1D CAMK2G CAMK2N1 CAMSAP2 CANX CAPG CAPN1 CAPNS1 CAPRIN1 CAPZB CARHSP1 CARS1 CASP8 CAVIN1 CBY1 CCAR1 CCDC127 CCDC14 CCDC174 CCDC43 CCDC6 CCDC71L CCDC80 CCDC82 CCDC91 CCDC92 CCL13 CCL20 CCL3 CCL3L3 CCL4 CCL4L2 CCN2 CCND3 CCNK CCT2 CCT3 CCT7 CCT8 CD276 CD37 CD47 CD55 CD59 CD63 CD74 CD82 CD83 CD9 CD99 CDA CDC26 CDC27 CDC34 CDC37 CDC40 CDC42SE1 CDC42SE2 CDC50A CDC5L CDC73 CDH1 CDIPT CDK10 CDK5RAP2 CDKN1B CDKN2D CDYL CEACAM5 CEACAM6 CEBPB CEBPG CEBPZOS CEMIP CENPX CEP104 CEP170 CERS2 CFAP97 CFH CFL1 CGRRF1 CHCHD10 CHCHD2 CHD1 CHD2 CHD3 CHI3L2 CHMP2A CHMP5 CHP1 CHST12 CHSY1 CIAO2B CIAPIN1 CIB1 CIBAR1 CITED2 CKLF CKS2 CLCN3 CLDN12 CLDN4 CLDND1 CLIC3 CLK1 CLTB CLU CMC1 CMIP CMSS1 CNIH1 CNN2 CNOT12 CNOT9 COA5 COL12A1 COL1A1 COL3A1 COL5A2 COL6A1 COL6A2 COL6A3 COLGALT1 COMMD2 COMMD3 COMMD4 COMMD9 COPB1 COPRS COPS3 COPS4 COPS6 COPS7A COQ4 CORO1B COTL1 COX14 COX6B1 COX6C COX7A2 COXFA4 COXFA4L2 CP CPE CPNE1 CRCP CREB3 CREB3L1 CREM CRIP2 CRK CRYZL1 CS CSAD CSF1 CSGALNACT1 CSGALNACT2 CSNK1G2 CSNK1G3 CST3 CTBS CTCF CTDSP2 CTHRC1 CTNNAL1 CTNNBIP1 CTSA CTSC CTSD CTSL CTSW CTSZ CUTA CWC27 CXCL16 CXCL2 CXCL3 CXCL8 CXCR4 CXXC1 CXXC5 CXorf38 CYB5A CYB5B CYBA CYBRD1 CYC1 CYCS CYFIP1 CYLD CYP3A5 CYSTM1 DAD1 DAP3 DARS1 DAXX DBNL DCAF13 DCN DCTN1 DCTN3 DCTN4 DCTN5 DCTPP1 DCUN1D1 DCUN1D3 DDIT3 DDIT4 DDOST DDR1 DDX10 DDX18 DDX23 DDX24 DDX3X DDX50 DDX52 DDX6 DENND2B DERA DESI1 DHPS DHRS4L2 DHX15 DHX30 DHX32 DHX38 DIMT1 DIP2C DMAC1 DNAJA1 DNAJB1 DNAJB2 DNAJB9 DNAJC15 DNAJC9 DNM2 DNTTIP1 DOCK1 DOCK8 DPM2 DPP3 DPP7 DSE DST DSTN DSTYK DTD1 DTWD1 DUSP1 DUSP10 DUSP11 DVL1 DYM DYNC1H1 E2F4 EAF1 ECH1 ECI2 EDEM1 EEF1A1 EFNB2 EGFR EGLN2 EGR1 EGR3 EGR4 EHMT1 EIF1 EIF2AK4 EIF3B EIF3H EIF3I EIF4E EIF4G3 EIF5 EIF5A2 ELF2 ELF3 ELK1 ELOB ELOF1 EMC10 EMC4 EML4 EMP2 EMP3 ENAH ENO2 EP300 EPCAM EPHA2 EPHB6 EPN1 EPS15 ERBIN ERG28 ERH ERI1 ERLEC1 ERRFI1 ESCO1 ESYT1 ESYT2 ETFRF1 ETNK1 ETV3 EVA1A EVA1B EXOC5 EXOSC10 EXT1 EZR F13A1 FABP5 FADS3 FAM174A FAM174C FAM20B FAM20C FAM32A FAM3C FAM89B FAM91A1 FAR1 FARP2 FARS2 FARSA FBLIM1 FBN2 FBRS FBXO22 FBXW11 FBXW2 FBXW7 FCER1G FCGBP FCGR2A FCGR3A FCGRT FDFT1 FER1L6 FERMT2 FGFRL1 FHL2 FIS1 FKBP1A FKBP7 FLOT1 FOLR2 FOS FOSB FOSL1 FOXC1 FOXN2 FOXO3 FOXP1 FPR1 FRMD6 FRS2 FRYL FSAF1 FTH1 FTL FUCA2 FUT8 FXYD5 FYRD1 G0S2 G6PD GABARAPL1 GABARAPL2 GABRE GALNT7 GAN GAPVD1 GART GAS6 GATAD2A GATAD2B GATC GBF1 GBP2 GCLC GCLM GDF15 GEM GET3 GFPT1 GGA1 GGCT GGT5 GIGYF2 GINM1 GLA GLIPR2 GLOD4 GLRX2 GLRX3 GLTP GLUL GLYR1 GMFG GNA15 GNG11 GOLGB1 GOLM1 GOLM2 GOPC GPAT4 GPN3 GPR108 GPR183 GPR68 GPRC5A GPX1 GPX4 GRB2 GRHPR GSDMD GSTM3 GSTM4 GSTO1 GTF2F2 GTF2H5 GTF2I GTF2IRD1 GTF3C1 GTPBP1 GUCD1 GUSB GZF1 GZMA H2AZ1 H3-3A H3-3B HACD2 HADHB HAGH HARS1 HCAR2 HDAC1 HDAC2 HDAC3 HDAC7 HDDC2 HEG1 HEXB HEXIM1 HIF1A HINT1 HINT2 HIP1 HLA-A HLA-B HLA-C HLA-DPA1 HLA-DPB1 HLA-DQA1 HLA-DQB1 HLA-DRA HLA-DRB1 HLTF HMGA1 HMGB1 HMGB2 HMGB3 HMGN1 HMGN3 HMGXB3 HMOX2 HNRNPA1 HOMER1 HOOK3 HPRT1 HRH1 HSCB HSD17B10 HSD17B4 HSD3B7 HSP90AA1 HSP90AB1 HSP90B1 HSPA1A HSPA1B HSPA4 HSPA6 HSPB1 HSPH1 HTRA1 HUWE1 HYOU1 IAH1 ID1 ID2 IDH1 IDH3A IDH3G IDS IER3 IFI27 IFIT3 IFITM2 IFITM3 IFNGR1 IGF2 IGF2BP2 IKBIP IL17RA IL1A IL1B IL20RA IL33 INO80D INPP5D INPP5K INSIG1 INSIG2 IRAK4 ISCU ISG15 ISOC2 ITGA1 ITGA11 ITGA3 ITGA5 ITGAE ITGB1 ITGB3BP ITM2B ITPR2 ITPRID2 JMJD1C JPT2 JUN JUNB JUP KANK2 KARS1 KAT5 KAT8 KBTBD2 KCNN4 KCTD10 KCTD5 KDM5A KDM5B KDM6A KHDC4 KHSRP KIAA0232 KIAA0930 KIAA1191 KIAA1217 KIAA2013 KIF13B KIF1B KIF22 KIF2A KIF5B KIFAP3 KIFC3 KLF2 KLF3 KLF6 KLHL15 KLHL24 KLHL7 KLK1 KMT2C KMT5A KPNA2 KRCC1 KRR1 KRT17 KRT18 KRT19 KRT8 KRT81 KXD1 KYNU LACTB2 LAGE3 LAMB3 LAMTOR3 LAPTM4A LAPTM4B LARS1 LAT LBR LEMD3 LENG1 LENG8 LGALS1 LGALS3 LGALS3BP LGALS4 LHPP LIMS1 LMAN1 LMAN2 LMNA LMO4 LMO7 LNPK LOX LPCAT2 LPIN2 LPP LRP1 LRP11 LRPAP1 LRRC75A LSG1 LSM1 LSM10 LSM2 LSM7 LSP1 LTBP1 LTBP4 LTN1 LUM LYPD3 LYPLA1 LYPLA2 LYPLAL1 LYRM4 LYZ M6PR MACC1 MAGED1 MAGED2 MAGOH MAL2 MALSU1 MAN1B1 MAN2A1 MANBAL MAOB MAP1A MAP1LC3A MAP1LC3B MAP1S MAP3K13 MAP4K5 MAPKAP1 MAPKAPK5 MARCKS MBD4 MBNL1 MBNL2 MBTPS1 MCRIP1 MCTS1 MCUB MDM2 MDM4 MEA1 MEAF6 MEAK7 MED10 MED21 MED29 MED30 MED31 MEF2D METTL27 METTL2B MFAP2 MFSD12 MGST1 MGST2 MGST3 MID1IP1 MIEN1 MIF MIGA1 MKNK2 MKRN2 MLEC MLLT10 MMP9 MMS19 MON2 MORC3 MORF4L2 MPG MPHOSPH6 MPP1 MPZL1 MRC1 MRC2 MRPL12 MRPL14 MRPL18 MRPL2 MRPL24 MRPL3 MRPL35 MRPL42 MRPL45 MRPL46 MRPL51 MRPL52 MRPL54 MRPL58 MRPS10 MRPS11 MRPS22 MRPS28 MSI2 MSL1 MSLN MSRB1 MSRB2 MT-ATP8 MT-CO1 MT-CO3 MT-ND1 MT-ND2 MT-ND4 MT-ND4L MT-ND5 MT1M MT1X MTCL2 MTDH MTHFD1L MTMR6 MTOR MTRF1L MUC13 MVB12A MXD1 MYADM MYC MYDGF MYG1 MYL12A MYL12B MYL6 MYL9 MYO1C MYO9B MZT2B N4BP1 NAA10 NABP1 NACA NAMPT NAP1L4 NARF NAXE NBEAL1 NBN NCBP2 NCLN NCOA3 NCS1 NCSTN NDEL1 NDUFA3 NDUFAB1 NDUFAF4 NDUFB10 NDUFB11 NDUFB4 NDUFB5 NDUFB6 NDUFB9 NDUFC2 NDUFS2 NDUFS3 NDUFS5 NDUFS8 NDUFV3 NECAP2 NEDD9 NELFE NEU1 NF2 NFATC2IP NFKB2 NFKBIA NFKBIZ NFU1 NFYA NHSL3 NIFK NINJ1 NIPBL NIT2 NKAP NNMT NOC2L NOL7 NOL9 NOMO1 NOP16 NOP56 NOP58 NOTCH2 NOTCH3 NPC2 NPM1 NPM3 NPW NQO2 NR2F2 NR3C1 NR4A1 NR4A3 NRBF2 NSFL1C NSMCE2 NSRP1 NUCLEOLIN NUDCD2 NUDCD3 NUDT2 NUDT5 NUFIP2 NUMA1 NUMB NUP205 NUP58 NUS1 NXT1 OARD1 OAZ1 OCIAD2 ODC1 OLR1 OS9 OSER1 OSMR OSTM1 OTUD5 OXA1L PACSIN2 PAEP PAIP1 PALLD PAPSS1 PARN PARP14 PAXX PBDC1 PCBP2 PCBP4 PCMTD1 PCYOX1 PDCD2 PDCD4 PDCD6 PDCL3 PDE4B PDE4D PDGFA PDGFC PDIA6 PDLIM4 PDXK PDZD11 PEBP1 PEDS1 PEX19 PEX5 PFDN2 PFDN6 PFN1 PFN2 PGAM1 PGGT1B PGK1 PGRMC1 PGRMC2 PHACTR4 PHAX PHB1 PHB2 PHC3 PHF10 PHF14 PHF20L1 PHF5A PHGR1 PHLDA1 PHLDA3 PHLDB1 PIAS1 PIAS3 PIGF PIGK PIGP PIGT PIK3R1 PIP4K2A PITHD1 PJA2 PKM PKP3 PLA2G15 PLAC8 PLAU PLAUR PLEC PLEK PLEKHA5 PLEKHM2 PLEKHO1 PLK3 PLOD2 PLP2 PLPP2 PLRG1 PLS1 PMAIP1 PMEPA1 PMVK PNKP PNMA1 PNRC2 PODNL1 POFUT4 POLM POLR1F POLR2C POLR2I POLR3F POMGNT1 POMP POP5 POSTN PPA2 PPIC PPIH PPP1R10 PPP1R12C PPP1R35 PPP1R3B PPP2R5A PPP2R5C PPP3R1 PPP4R3B PPP6R1 PPT1 PQBP1 PRDM2 PRDX1 PRDX3 PRDX4 PRDX6 PRELID1 PRMT1 PROCR PRR7 PRRC2B PRSS2 PRSS3 PRTFDC1 PSMA2 PSMA3 PSMA5 PSMA7 PSMB1 PSMB2 PSMB3 PSMB5 PSMB6 PSMB8 PSMB9 PSMC1 PSMC4 PSMC5 PSMC6 PSMD1 PSMD14 PSMD2 PSMD5 PSMD8 PSME1 PSME2 PSME3 PSME4 PTDSS1 PTDSS2 PTEN PTER PTGER2 PTGES2 PTGS2 PTK2 PTMA PTMS PTPMT1 PTPN1 PTPRE PTS PTTG1 PTTG1IP PUM2 PUM3 PURA PWP1 PWWP2A QSOX1 RAB11A RAB11FIP1 RAB1B RAB27A RAB27B RAB2B RAB32 RAB38 RAB5B RAB5C RAB7A RACK1 RAD21 RAF1 RAI1 RANBP1 RANBP2 RANBP9 RANGAP1 RAP1B RARS2 RASA2 RBBP7 RBFOX2 RBM10 RBM14 RBM22 RBM25 RBM28 RBM3 RBM38 RBM42 RBMS1 RBMS2 RBMX2 RBPJ RCN1 RCN2 RDH11 RDX REEP3 REEP5 REG4 RESF1 REST RETREG1 RETREG2 RETREG3 RETSAT REX1BD REXO2 RFC2 RGL2 RGS19 RGS2 RHBDD2 RHEB RHOBTB3 RHOC RIN2 RIOK3 RIPK1 RIPOR1 RIT1 RNASEH2A RNASET2 RND3 RNF144A RNF146 RNF149 RNF216 RNF41 RNF5 RNF6 RNF8 RPA2 RPA3 RPL10 RPL10A RPL12 RPL15 RPL22L1 RPL24 RPL28 RPL3 RPL31 RPL34 RPL35 RPL35A RPL36A RPL38 RPL39 RPL4 RPL41 RPL5 RPL7 RPN2 RPS10 RPS12 RPS13 RPS14 RPS15 RPS18 RPS23 RPS24 RPS28 RPS3 RPS3A RPS4X RPS5 RPS6 RPS6KB2 RRAD RRAGA RRM1 RRP36 RRS1 RSL1D1 RSRC1 RTF1 RTF2 RTN2 RUNX2 RUNX3 S100A11 S100A14 S100A4 S100A6 S100A8 S100A9 SAA1 SACK1A SAE1 SAMD4B SAT1 SAT2 SBF1 SCAF1 SCAMP1 SCAMP2 SCCPDH SDCCAG8 SDF2L1 SDHAF2 SEC11C SEC24A SEC24D SEC61B SEC61G SELENOK SELENOM SEPTIN9 SERF2 SERP1 SERPINA1 SERPINB1 SERPINB3 SERPINB4 SERPINE1 SERPINH1 SERTAD1 SET SETD3 SETD5 SF3A1 SF3A2 SF3B4 SFR1 SFT2D1 SGCB SGK1 SGPL1 SGTA SH3BGRL3 SH3BP5 SH3PXD2A SH3RF1 SHB SHC1 SIGLEC15 SIL1 SINHCAF SIPA1L1 SIVA1 SKAP2 SKI SKP1 SLBP SLC11A2 SLC12A8 SLC16A1 SLC16A3 SLC16A7 SLC17A5 SLC25A24 SLC25A5 SLC25A6 SLC26A2 SLC2A1 SLC2A3 SLC30A5 SLC30A6 SLC30A7 SLC30A9 SLC35A2 SLC35A4 SLC35B2 SLC35E1 SLC35E2B SLC38A6 SLC39A10 SLC39A14 SLC39A4 SLC39A7 SLC41A3 SLC44A1 SLC4A7 SLC50A1 SLC66A2 SLC9D1 SLF2 SLFN5 SLIRP SLTM SLU7 SLX9 SMAD2 SMAGP SMAP2 SMARCA2 SMC4 SMC6 SMG7 SMIM3 SMYD3 SNAI1 SNAP23 SNAPC3 SNRNP200 SNRNP27 SNRPB2 SNRPC SNRPE SNU13 SNX2 SNX27 SNX3 SOAT1 SOCS3 SOCS5 SOD1 SOD2 SORT1 SOS2 SOX12 SP1 SPANXB1 SPARC SPARCL1 SPATS2 SPCS2 SPECC1 SPG11 SPG7 SPHK1 SPINK4 SPNS1 SPRING1 SPSB1 SPTSSA SQSTM1 SRA1 SRD5A3 SRFBP1 SRGAP2B SRGN SRM SRP72 SRPX SRPX2 SRRD SRSF11 SRSF4 SRSF6 SRSF8 SS18 SSBP1 SSR1 SSR3 SSR4 ST3GAL4 ST6GALNAC6 STAG2 STAT1 STAT2 STIM1 STK17A STK4 STMN1 STOML2 STRN STT3B STX10 STX2 STX5 STXBP3 SUCLG1 SUN1 SUPT4H1 SYAP1 SYNCRIP SYNGR1 SYNRG TAF13 TAF2 TAGLN TALDO1 TANK TAOK3 TAP2 TATDN1 TBC1D10A TBCA TBCC TCEA2 TCEAL9 TCERG1 TCF3 TCF7L2 TCOF1 TERF1 TFEB TFF1 TFF2 TFF3 TFG TGFB1 TGFBI TGM2 THOC7 THSD7A TIAL1 TIMP1 TIMP2 TIPARP TM4SF1 TMBIM4 TMBIM6 TMC5 TMED10 TMED9 TMEM107 TMEM109 TMEM126A TMEM134 TMEM141 TMEM14B TMEM14C TMEM158 TMEM167A TMEM167B TMEM176B TMEM179B TMEM184C TMEM204 TMEM205 TMEM208 TMEM222 TMEM223 TMEM39A TMEM41B TMEM45A TMEM54 TMEM65 TMEM70 TMEM9 TMOD3 TMPO TMSB10 TMSB4X TMX1 TMX2 TMX4 TNC TNFRSF10D TNFRSF11B TNFRSF1A TNFSF10 TNFSF9 TNPO1 TNRC6A TNRC6B TNS3 TOB1 TOB2 TOMM20 TOMM34 TOMM40 TOP1 TOR1AIP1 TOX4 TP53RK TPBG TPM1 TPM2 TPM3 TPMT TPP2 TPRA1 TPRG1L TPST1 TPT1 TRAPPC2L TRAPPC3 TREM1 TRIB3 TRIM13 TRIM27 TRIM33 TRIM44 TRIM47 TRIM8 TRIP12 TRMT10C TRMT112 TSC2 TSC22D1 TSC22D2 TSC22D3 TSFM TSLIG1 TSLIG3A TSN TSPAN1 TSPAN6 TSPAN8 TSPAN9 TSPO TSTD1 TTC1 TTC14 TTC17 TTF1 TTLL12 TUBB2A TUBB2B TUBG1 TUFM TXLNA TXN TXNDC12 TXNIP TXNL1 TYW3 UBA2 UBB UBC UBE2A UBE2D1 UBE2D2 UBE2E1 UBE2K UBE2L6 UBE2M UBE2Q1 UBE2Q2 UBE2S UBE2Z UBE3A UBE4A UBE4B UBR2 UBR5 UBXN2A UBXN4 UBXN6 UGGT1 ULBP2 UNC93B1 UNG UPF3A UQCC2 UQCRQ USO1 USP11 USP12 USP15 USP38 USPL1 UTP4 UTRN UXT VAC14 VANGL1 VASN VCF1 VCF2 VCP VEGFA VEZF1 VIM VKORC1 VPS16 VPS37B VPS51 VPS53 WASHC4 WASL WBP4 WDR18 WDR26 WDR36 WDR41 WDR43 WDR45B WDR54 WDR55 WEE1 WFDC3 WIPF1 WIZ WNT5B WSB2 WTAP XPC XPNPEP1 XPO1 XRCC6 YBX1 YBX3 YIF1B YJU2B YKT6 YTHDF1 YWHAB YWHAZ ZBTB1 ZBTB11 ZC2HC1A ZC3H12A ZC3H13 ZC3H7B ZC3H8 ZCRB1 ZDHHC20 ZDHHC24 ZDHHC8 ZFAND2B ZFHX3 ZFP36 ZFPL1 ZFTRAF1 ZHX1 ZMAT3 ZMAT5 ZMPSTE24 ZNF207 ZNF217 ZNF292 ZNF32 ZNF451 ZNF524 ZNF638 ZNF644 ZNF664 ZNF703 ZNF791 ZNFX1 ZPR1 ZRANB2
Column: 12943_2022_1596_MOESM15_ESM.csv--Table_S7_DEGs_of_clusters_3_in_figure_3_at_the_resolution_of_0_1
Caption: With the resolution of 0.1, five clusters were obtained (Fig. 4A and B, Table S**7**)  Additional file 15: Table S7. DEGs of clusters 3 in figure 3 at the resolution of 0.1

Genes (1755): AAK1 AAMP AAR2 AARS1 AASDHPPT ABCD3 ABCE1 ABCF1 ABHD2 ABI2 ABL2 ABLIM3 ABRAXAS2 ACADVL ACAP2 ACBD5 ACBD6 ACD ACLY ACO1 ACOT13 ACOT9 ACSL1 ACSL5 ACTB ACTG1 ACTG2 ACTN1 ACTR6 ADAM17 ADAM8 ADAR ADARB1 ADRM1 AFAP1 AGO2 AGPAT1 AGR2 AHDC1 AHSA1 AIFM2 AIG1 AIM2 AK2 AK3 AK6 AKAP12 AKAP8 AKIP1 AKIRIN2 AKR1A1 AKR7A2 AKT1S1 ALDH2 ALDH3B1 ALG3 ALYREF AMFR AMPD2 ANAPC13 ANAPC5 ANG ANGPTL4 ANKH ANKLE2 ANKRD1 ANKRD13D ANKRD17 ANKRD28 ANKRD36C ANKRD37 ANKRD54 ANTKMT ANXA2 ANXA7 AOPEP AP2A1 AP3B1 AP3M2 AP5Z1 APH1A APLP2 APOBEC3G APOC1 APOE AQP5 AREG ARF3 ARF4 ARHGDIB ARID4A ARID5A ARL1 ARL16 ARL2BP ARL4D ARL8A ARLN ARMC10 ARMCX3 ARMCX6 ARPC2 ASAP1 ASAP2 ASB6 ASCC2 ASH1L ASPH ATAD3A ATE1 ATF3 ATF6 ATF7 ATOX1 ATP13A2 ATP2B1 ATP2C1 ATP5F1B ATP5F1E ATP5MC1 ATP5PO ATP6AP1 ATP6AP2 ATP6V1D ATXN2L AVPI1 AZIN1 B2M B3GAT3 B4GALT2 B4GALT7 BABAM1 BAG4 BAG6 BAK1 BAMBI BAZ2A BAZ2B BBLN BBX BCAP31 BCAR1 BCKDK BCL2A1 BCL3 BCL7B BECN1 BEX3 BHLHE40 BICD2 BLCAP BLOC1S6 BLTP1 BLVRA BLVRB BMS1 BOP1 BRAP BRD2 BRD7 BRI3 BROX BTN3A2 BUD23 C12orf75 C15orf61 C19orf33 C1D C1R C1S C3 C5AR1 C5orf15 C9orf78 CALD1 CALM1 CALM2 CAMK1D CAMK2G CAMK2N1 CAMSAP2 CANX CAPG CAPN1 CAPNS1 CAPRIN1 CAPZB CARHSP1 CARS1 CASP8 CAVIN1 CBY1 CCAR1 CCDC127 CCDC14 CCDC174 CCDC43 CCDC6 CCDC71L CCDC80 CCDC82 CCDC91 CCDC92 CCL13 CCL20 CCL3 CCL3L3 CCL4 CCL4L2 CCN2 CCND3 CCNK CCT2 CCT3 CCT7 CCT8 CD276 CD37 CD47 CD55 CD59 CD63 CD74 CD82 CD83 CD9 CD99 CDA CDC26 CDC27 CDC34 CDC37 CDC40 CDC42SE1 CDC42SE2 CDC50A CDC5L CDC73 CDH1 CDIPT CDK10 CDK5RAP2 CDKN1B CDKN2D CDYL CEACAM5 CEACAM6 CEBPB CEBPG CEBPZOS CEMIP CENPX CEP104 CEP170 CERS2 CFAP97 CFH CFL1 CGRRF1 CHCHD10 CHCHD2 CHD1 CHD2 CHD3 CHI3L2 CHMP2A CHMP5 CHP1 CHST12 CHSY1 CIAO2B CIAPIN1 CIB1 CIBAR1 CITED2 CKLF CKS2 CLCN3 CLDN12 CLDN4 CLDND1 CLIC3 CLK1 CLTB CLU CMC1 CMIP CMSS1 CNIH1 CNN2 CNOT12 CNOT9 COA5 COL12A1 COL1A1 COL3A1 COL5A2 COL6A1 COL6A2 COL6A3 COLGALT1 COMMD2 COMMD3 COMMD4 COMMD9 COPB1 COPRS COPS3 COPS4 COPS6 COPS7A COQ4 CORO1B COTL1 COX14 COX6B1 COX6C COX7A2 COXFA4 COXFA4L2 CP CPE CPNE1 CRCP CREB3 CREB3L1 CREM CRIP2 CRK CRYZL1 CS CSAD CSF1 CSGALNACT1 CSGALNACT2 CSNK1G2 CSNK1G3 CST3 CTBS CTCF CTDSP2 CTHRC1 CTNNAL1 CTNNBIP1 CTSA CTSC CTSD CTSL CTSW CTSZ CUTA CWC27 CXCL16 CXCL2 CXCL3 CXCL8 CXCR4 CXXC1 CXXC5 CXorf38 CYB5A CYB5B CYBA CYBRD1 CYC1 CYCS CYFIP1 CYLD CYP3A5 CYSTM1 DAD1 DAP3 DARS1 DAXX DBNL DCAF13 DCN DCTN1 DCTN3 DCTN4 DCTN5 DCTPP1 DCUN1D1 DCUN1D3 DDIT3 DDIT4 DDOST DDR1 DDX10 DDX18 DDX23 DDX24 DDX3X DDX50 DDX52 DDX6 DENND2B DERA DESI1 DHPS DHRS4L2 DHX15 DHX30 DHX32 DHX38 DIMT1 DIP2C DMAC1 DNAJA1 DNAJB1 DNAJB2 DNAJB9 DNAJC15 DNAJC9 DNM2 DNTTIP1 DOCK1 DOCK8 DPM2 DPP3 DPP7 DSE DST DSTN DSTYK DTD1 DTWD1 DUSP1 DUSP10 DUSP11 DVL1 DYM DYNC1H1 E2F4 EAF1 ECH1 ECI2 EDEM1 EEF1A1 EFNB2 EGFR EGLN2 EGR1 EGR3 EGR4 EHMT1 EIF1 EIF2AK4 EIF3B EIF3H EIF3I EIF4E EIF4G3 EIF5 EIF5A2 ELF2 ELF3 ELK1 ELOB ELOF1 EMC10 EMC4 EML4 EMP2 EMP3 ENAH ENO2 EP300 EPCAM EPHA2 EPHB6 EPN1 EPS15 ERBIN ERG28 ERH ERI1 ERLEC1 ERRFI1 ESCO1 ESYT1 ESYT2 ETFRF1 ETNK1 ETV3 EVA1A EVA1B EXOC5 EXOSC10 EXT1 EZR F13A1 FABP5 FADS3 FAM174A FAM174C FAM20B FAM20C FAM32A FAM3C FAM89B FAM91A1 FAR1 FARP2 FARS2 FARSA FBLIM1 FBN2 FBRS FBXO22 FBXW11 FBXW2 FBXW7 FCER1G FCGBP FCGR2A FCGR3A FCGRT FDFT1 FER1L6 FERMT2 FGFRL1 FHL2 FIS1 FKBP1A FKBP7 FLOT1 FOLR2 FOS FOSB FOSL1 FOXC1 FOXN2 FOXO3 FOXP1 FPR1 FRMD6 FRS2 FRYL FSAF1 FTH1 FTL FUCA2 FUT8 FXYD5 FYRD1 G0S2 G6PD GABARAPL1 GABARAPL2 GABRE GALNT7 GAN GAPVD1 GART GAS6 GATAD2A GATAD2B GATC GBF1 GBP2 GCLC GCLM GDF15 GEM GET3 GFPT1 GGA1 GGCT GGT5 GIGYF2 GINM1 GLA GLIPR2 GLOD4 GLRX2 GLRX3 GLTP GLUL GLYR1 GMFG GNA15 GNG11 GOLGB1 GOLM1 GOLM2 GOPC GPAT4 GPN3 GPR108 GPR183 GPR68 GPRC5A GPX1 GPX4 GRB2 GRHPR GSDMD GSTM3 GSTM4 GSTO1 GTF2F2 GTF2H5 GTF2I GTF2IRD1 GTF3C1 GTPBP1 GUCD1 GUSB GZF1 GZMA H2AZ1 H3-3A H3-3B HACD2 HADHB HAGH HARS1 HCAR2 HDAC1 HDAC2 HDAC3 HDAC7 HDDC2 HEG1 HEXB HEXIM1 HIF1A HINT1 HINT2 HIP1 HLA-A HLA-B HLA-C HLA-DPA1 HLA-DPB1 HLA-DQA1 HLA-DQB1 HLA-DRA HLA-DRB1 HLTF HMGA1 HMGB1 HMGB2 HMGB3 HMGN1 HMGN3 HMGXB3 HMOX2 HNRNPA1 HOMER1 HOOK3 HPRT1 HRH1 HSCB HSD17B10 HSD17B4 HSD3B7 HSP90AA1 HSP90AB1 HSP90B1 HSPA1A HSPA1B HSPA4 HSPA6 HSPB1 HSPH1 HTRA1 HUWE1 HYOU1 IAH1 ID1 ID2 IDH1 IDH3A IDH3G IDS IER3 IFI27 IFIT3 IFITM2 IFITM3 IFNGR1 IGF2 IGF2BP2 IKBIP IL17RA IL1A IL1B IL20RA IL33 INO80D INPP5D INPP5K INSIG1 INSIG2 IRAK4 ISCU ISG15 ISOC2 ITGA1 ITGA11 ITGA3 ITGA5 ITGAE ITGB1 ITGB3BP ITM2B ITPR2 ITPRID2 JMJD1C JPT2 JUN JUNB JUP KANK2 KARS1 KAT5 KAT8 KBTBD2 KCNN4 KCTD10 KCTD5 KDM5A KDM5B KDM6A KHDC4 KHSRP KIAA0232 KIAA0930 KIAA1191 KIAA1217 KIAA2013 KIF13B KIF1B KIF22 KIF2A KIF5B KIFAP3 KIFC3 KLF2 KLF3 KLF6 KLHL15 KLHL24 KLHL7 KLK1 KMT2C KMT5A KPNA2 KRCC1 KRR1 KRT17 KRT18 KRT19 KRT8 KRT81 KXD1 KYNU LACTB2 LAGE3 LAMB3 LAMTOR3 LAPTM4A LAPTM4B LARS1 LAT LBR LEMD3 LENG1 LENG8 LGALS1 LGALS3 LGALS3BP LGALS4 LHPP LIMS1 LMAN1 LMAN2 LMNA LMO4 LMO7 LNPK LOX LPCAT2 LPIN2 LPP LRP1 LRP11 LRPAP1 LRRC75A LSG1 LSM1 LSM10 LSM2 LSM7 LSP1 LTBP1 LTBP4 LTN1 LUM LYPD3 LYPLA1 LYPLA2 LYPLAL1 LYRM4 LYZ M6PR MACC1 MAGED1 MAGED2 MAGOH MAL2 MALSU1 MAN1B1 MAN2A1 MANBAL MAOB MAP1A MAP1LC3A MAP1LC3B MAP1S MAP3K13 MAP4K5 MAPKAP1 MAPKAPK5 MARCKS MBD4 MBNL1 MBNL2 MBTPS1 MCRIP1 MCTS1 MCUB MDM2 MDM4 MEA1 MEAF6 MEAK7 MED10 MED21 MED29 MED30 MED31 MEF2D METTL27 METTL2B MFAP2 MFSD12 MGST1 MGST2 MGST3 MID1IP1 MIEN1 MIF MIGA1 MKNK2 MKRN2 MLEC MLLT10 MMP9 MMS19 MON2 MORC3 MORF4L2 MPG MPHOSPH6 MPP1 MPZL1 MRC1 MRC2 MRPL12 MRPL14 MRPL18 MRPL2 MRPL24 MRPL3 MRPL35 MRPL42 MRPL45 MRPL46 MRPL51 MRPL52 MRPL54 MRPL58 MRPS10 MRPS11 MRPS22 MRPS28 MSI2 MSL1 MSLN MSRB1 MSRB2 MT-ATP8 MT-CO1 MT-CO3 MT-ND1 MT-ND2 MT-ND4 MT-ND4L MT-ND5 MT1M MT1X MTCL2 MTDH MTHFD1L MTMR6 MTOR MTRF1L MUC13 MVB12A MXD1 MYADM MYC MYDGF MYG1 MYL12A MYL12B MYL6 MYL9 MYO1C MYO9B MZT2B N4BP1 NAA10 NABP1 NACA NAMPT NAP1L4 NARF NAXE NBEAL1 NBN NCBP2 NCLN NCOA3 NCS1 NCSTN NDEL1 NDUFA3 NDUFAB1 NDUFAF4 NDUFB10 NDUFB11 NDUFB4 NDUFB5 NDUFB6 NDUFB9 NDUFC2 NDUFS2 NDUFS3 NDUFS5 NDUFS8 NDUFV3 NECAP2 NEDD9 NELFE NEU1 NF2 NFATC2IP NFKB2 NFKBIA NFKBIZ NFU1 NFYA NHSL3 NIFK NINJ1 NIPBL NIT2 NKAP NNMT NOC2L NOL7 NOL9 NOMO1 NOP16 NOP56 NOP58 NOTCH2 NOTCH3 NPC2 NPM1 NPM3 NPW NQO2 NR2F2 NR3C1 NR4A1 NR4A3 NRBF2 NSFL1C NSMCE2 NSRP1 NUCLEOLIN NUDCD2 NUDCD3 NUDT2 NUDT5 NUFIP2 NUMA1 NUMB NUP205 NUP58 NUS1 NXT1 OARD1 OAZ1 OCIAD2 ODC1 OLR1 OS9 OSER1 OSMR OSTM1 OTUD5 OXA1L PACSIN2 PAEP PAIP1 PALLD PAPSS1 PARN PARP14 PAXX PBDC1 PCBP2 PCBP4 PCMTD1 PCYOX1 PDCD2 PDCD4 PDCD6 PDCL3 PDE4B PDE4D PDGFA PDGFC PDIA6 PDLIM4 PDXK PDZD11 PEBP1 PEDS1 PEX19 PEX5 PFDN2 PFDN6 PFN1 PFN2 PGAM1 PGGT1B PGK1 PGRMC1 PGRMC2 PHACTR4 PHAX PHB1 PHB2 PHC3 PHF10 PHF14 PHF20L1 PHF5A PHGR1 PHLDA1 PHLDA3 PHLDB1 PIAS1 PIAS3 PIGF PIGK PIGP PIGT PIK3R1 PIP4K2A PITHD1 PJA2 PKM PKP3 PLA2G15 PLAC8 PLAU PLAUR PLEC PLEK PLEKHA5 PLEKHM2 PLEKHO1 PLK3 PLOD2 PLP2 PLPP2 PLRG1 PLS1 PMAIP1 PMEPA1 PMVK PNKP PNMA1 PNRC2 PODNL1 POFUT4 POLM POLR1F POLR2C POLR2I POLR3F POMGNT1 POMP POP5 POSTN PPA2 PPIC PPIH PPP1R10 PPP1R12C PPP1R35 PPP1R3B PPP2R5A PPP2R5C PPP3R1 PPP4R3B PPP6R1 PPT1 PQBP1 PRDM2 PRDX1 PRDX3 PRDX4 PRDX6 PRELID1 PRMT1 PROCR PRR7 PRRC2B PRSS2 PRSS3 PRTFDC1 PSMA2 PSMA3 PSMA5 PSMA7 PSMB1 PSMB2 PSMB3 PSMB5 PSMB6 PSMB8 PSMB9 PSMC1 PSMC4 PSMC5 PSMC6 PSMD1 PSMD14 PSMD2 PSMD5 PSMD8 PSME1 PSME2 PSME3 PSME4 PTDSS1 PTDSS2 PTEN PTER PTGER2 PTGES2 PTGS2 PTK2 PTMA PTMS PTPMT1 PTPN1 PTPRE PTS PTTG1 PTTG1IP PUM2 PUM3 PURA PWP1 PWWP2A QSOX1 RAB11A RAB11FIP1 RAB1B RAB27A RAB27B RAB2B RAB32 RAB38 RAB5B RAB5C RAB7A RACK1 RAD21 RAF1 RAI1 RANBP1 RANBP2 RANBP9 RANGAP1 RAP1B RARS2 RASA2 RBBP7 RBFOX2 RBM10 RBM14 RBM22 RBM25 RBM28 RBM3 RBM38 RBM42 RBMS1 RBMS2 RBMX2 RBPJ RCN1 RCN2 RDH11 RDX REEP3 REEP5 REG4 RESF1 REST RETREG1 RETREG2 RETREG3 RETSAT REX1BD REXO2 RFC2 RGL2 RGS19 RGS2 RHBDD2 RHEB RHOBTB3 RHOC RIN2 RIOK3 RIPK1 RIPOR1 RIT1 RNASEH2A RNASET2 RND3 RNF144A RNF146 RNF149 RNF216 RNF41 RNF5 RNF6 RNF8 RPA2 RPA3 RPL10 RPL10A RPL12 RPL15 RPL22L1 RPL24 RPL28 RPL3 RPL31 RPL34 RPL35 RPL35A RPL36A RPL38 RPL39 RPL4 RPL41 RPL5 RPL7 RPN2 RPS10 RPS12 RPS13 RPS14 RPS15 RPS18 RPS23 RPS24 RPS28 RPS3 RPS3A RPS4X RPS5 RPS6 RPS6KB2 RRAD RRAGA RRM1 RRP36 RRS1 RSL1D1 RSRC1 RTF1 RTF2 RTN2 RUNX2 RUNX3 S100A11 S100A14 S100A4 S100A6 S100A8 S100A9 SAA1 SACK1A SAE1 SAMD4B SAT1 SAT2 SBF1 SCAF1 SCAMP1 SCAMP2 SCCPDH SDCCAG8 SDF2L1 SDHAF2 SEC11C SEC24A SEC24D SEC61B SEC61G SELENOK SELENOM SEPTIN9 SERF2 SERP1 SERPINA1 SERPINB1 SERPINB3 SERPINB4 SERPINE1 SERPINH1 SERTAD1 SET SETD3 SETD5 SF3A1 SF3A2 SF3B4 SFR1 SFT2D1 SGCB SGK1 SGPL1 SGTA SH3BGRL3 SH3BP5 SH3PXD2A SH3RF1 SHB SHC1 SIGLEC15 SIL1 SINHCAF SIPA1L1 SIVA1 SKAP2 SKI SKP1 SLBP SLC11A2 SLC12A8 SLC16A1 SLC16A3 SLC16A7 SLC17A5 SLC25A24 SLC25A5 SLC25A6 SLC26A2 SLC2A1 SLC2A3 SLC30A5 SLC30A6 SLC30A7 SLC30A9 SLC35A2 SLC35A4 SLC35B2 SLC35E1 SLC35E2B SLC38A6 SLC39A10 SLC39A14 SLC39A4 SLC39A7 SLC41A3 SLC44A1 SLC4A7 SLC50A1 SLC66A2 SLC9D1 SLF2 SLFN5 SLIRP SLTM SLU7 SLX9 SMAD2 SMAGP SMAP2 SMARCA2 SMC4 SMC6 SMG7 SMIM3 SMYD3 SNAI1 SNAP23 SNAPC3 SNRNP200 SNRNP27 SNRPB2 SNRPC SNRPE SNU13 SNX2 SNX27 SNX3 SOAT1 SOCS3 SOCS5 SOD1 SOD2 SORT1 SOS2 SOX12 SP1 SPANXB1 SPARC SPARCL1 SPATS2 SPCS2 SPECC1 SPG11 SPG7 SPHK1 SPINK4 SPNS1 SPRING1 SPSB1 SPTSSA SQSTM1 SRA1 SRD5A3 SRFBP1 SRGAP2B SRGN SRM SRP72 SRPX SRPX2 SRRD SRSF11 SRSF4 SRSF6 SRSF8 SS18 SSBP1 SSR1 SSR3 SSR4 ST3GAL4 ST6GALNAC6 STAG2 STAT1 STAT2 STIM1 STK17A STK4 STMN1 STOML2 STRN STT3B STX10 STX2 STX5 STXBP3 SUCLG1 SUN1 SUPT4H1 SYAP1 SYNCRIP SYNGR1 SYNRG TAF13 TAF2 TAGLN TALDO1 TANK TAOK3 TAP2 TATDN1 TBC1D10A TBCA TBCC TCEA2 TCEAL9 TCERG1 TCF3 TCF7L2 TCOF1 TERF1 TFEB TFF1 TFF2 TFF3 TFG TGFB1 TGFBI TGM2 THOC7 THSD7A TIAL1 TIMP1 TIMP2 TIPARP TM4SF1 TMBIM4 TMBIM6 TMC5 TMED10 TMED9 TMEM107 TMEM109 TMEM126A TMEM134 TMEM141 TMEM14B TMEM14C TMEM158 TMEM167A TMEM167B TMEM176B TMEM179B TMEM184C TMEM204 TMEM205 TMEM208 TMEM222 TMEM223 TMEM39A TMEM41B TMEM45A TMEM54 TMEM65 TMEM70 TMEM9 TMOD3 TMPO TMSB10 TMSB4X TMX1 TMX2 TMX4 TNC TNFRSF10D TNFRSF11B TNFRSF1A TNFSF10 TNFSF9 TNPO1 TNRC6A TNRC6B TNS3 TOB1 TOB2 TOMM20 TOMM34 TOMM40 TOP1 TOR1AIP1 TOX4 TP53RK TPBG TPM1 TPM2 TPM3 TPMT TPP2 TPRA1 TPRG1L TPST1 TPT1 TRAPPC2L TRAPPC3 TREM1 TRIB3 TRIM13 TRIM27 TRIM33 TRIM44 TRIM47 TRIM8 TRIP12 TRMT10C TRMT112 TSC2 TSC22D1 TSC22D2 TSC22D3 TSFM TSLIG1 TSLIG3A TSN TSPAN1 TSPAN6 TSPAN8 TSPAN9 TSPO TSTD1 TTC1 TTC14 TTC17 TTF1 TTLL12 TUBB2A TUBB2B TUBG1 TUFM TXLNA TXN TXNDC12 TXNIP TXNL1 TYW3 UBA2 UBB UBC UBE2A UBE2D1 UBE2D2 UBE2E1 UBE2L6 UBE2M UBE2Q1 UBE2Q2 UBE2S UBE2Z UBE3A UBE4A UBE4B UBR2 UBR5 UBXN2A UBXN4 UBXN6 UGGT1 ULBP2 UNC93B1 UNG UPF3A UQCC2 UQCRQ USO1 USP11 USP12 USP15 USP38 USPL1 UTP4 UTRN UXT VAC14 VANGL1 VASN VCF1 VCF2 VCP VEGFA VEZF1 VIM VKORC1 VPS16 VPS37B VPS51 VPS53 WASHC4 WASL WBP4 WDR18 WDR26 WDR36 WDR41 WDR43 WDR45B WDR54 WDR55 WEE1 WFDC3 WIPF1 WIZ WNT5B WSB2 WTAP XPC XPNPEP1 XPO1 XRCC6 YBX1 YBX3 YIF1B YJU2B YKT6 YTHDF1 YWHAB YWHAZ ZBTB1 ZBTB11 ZC2HC1A ZC3H12A ZC3H13 ZC3H7B ZC3H8 ZCRB1 ZDHHC20 ZDHHC24 ZDHHC8 ZFAND2B ZFHX3 ZFP36 ZFPL1 ZFTRAF1 ZHX1 ZMAT3 ZMAT5 ZMPSTE24 ZNF207 ZNF217 ZNF292 ZNF32 ZNF451 ZNF524 ZNF638 ZNF644 ZNF664 ZNF703 ZNF791 ZNFX1 ZPR1 ZRANB2
Column: 12943_2022_1596_MOESM15_ESM.csv--Unnamed_7
Caption: With the resolution of 0.1, five clusters were obtained (Fig. 4A and B, Table S**7**)  Additional file 15: Table S7. DEGs of clusters 3 in figure 3 at the resolution of 0.1

Paper: PMC9214989 (part 3 of 3)
